Paper: PMC4633241
Source: Rummagene, which extracts columns of genes from supplementary tables. Genes are given as human symbols even where the study used another organism, and not in the table's order.

Column: pone.0141795.s002.docx-0-Gene
Caption: expression of 53 human drug transporters (mainly ABC and SLC genes) was reported in **S1 Table**  Fold changes in transporter expression in HEK293/R2 overexpressing ABCG2 cells compared to HEK293 parental cells using RT2 profiler PCR array.(DOCX)  Click here for additional data file
Genes (53): ABCA12, ABCA2, ABCA5, ABCB1, ABCB6, ABCC1, ABCC10, ABCC2, ABCC4, ABCC5, ABCD1, ABCD3, ABCD4, ABCF1, ABCG2, AQP1, ATP6V0C, ATP7A, ATP7B, MVP, SLC15A1, SLC15A2, SLC16A1, SLC16A2, SLC19A1, SLC19A2, SLC22A1, SLC22A3, SLC22A7, SLC25A13, SLC28A1, SLC29A1, SLC29A2, SLC2A1, SLC2A3, SLC31A1, SLC38A2, SLC3A1, SLC3A2, SLC5A4, SLC7A11, SLC7A5, SLC7A6, SLC7A7, SLC7A8, SLC7A9, SLCO2A1, SLCO3A1, SLCO4A1, TAP1, TAP2, VDAC1, VDAC2
